Paper: PMC12211378
Gene lists read by software from the paper's tables and supplementary files (Rummagene). Names were converted to human gene symbols, whatever the organism studied; row order is not kept.

Column: 12880_2025_Article_1795.nxml-Table_3-Variable; 12880_2025_1795_MOESM1_ESM.docx-1-Variable; 12880_2025_1795_MOESM1_ESM.docx-2-Variable
Genes (7): ERBB2, ALK, ROS1, KRAS, BRAF, EGFR, RET
